Paper: PMC11234220
Gene lists read by software from the paper's tables and supplementary files (Rummagene). Names were converted to human gene symbols, whatever the organism studied; row order is not kept.

Column: ijbsv20p3590s2.xlsx-Table_S2-Table_S2_The_coefficients_of_GBM
Genes (10): CFH, CYP51A1, FADS1, HOOK1, LIN7B, NLGN2, PSRC1, RHBDD3, RHOA, UPB1

Column: ijbsv20p3590s2.xlsx-Table_S3-Unnamed_1
Genes (660): ABCB1, ACACA, ACADM, ACADSB, ACE2, ACHE, ACSL4, ACVR2A, ADAM8, ADAMTS14, ADAMTS15, ADAMTS2, ADAMTS4, ADAMTSL4, ADCY2, ADGRV1, ADH6, ADORA2B, AFP, AGER, AIM2, AJAP1, AKR1C3, AKT1S1, ALAD, ALDH3A2, ALDH3B2, ALDH6A1, ALDOB, ALOX12B, ANAPC5, ANGPTL3, ANK3, ANKRD12, ANKRD13B, ANKZF1, ANLN, APCDD1L, APLNR, APOB, APOBEC3G, APOL1, APOLD1, APP, AQP1, AQP9, AR, ARFGAP1, ARG2, ARLN, ARPC1B, ATG16L2, ATG9B, ATP13A1, ATP2A1, ATP6V0D2, ATP6V1C2, ATP7B, AUH, AURKB, AVP, AVPR1B, B3GAT3, BAG1, BCCIP, BCKDHB, BCL2, BCL6B, BECN1, BEST1, BGLAP, BID, BIRC5, BMP7, BNIP3, BRD9, BRPF3, BST2, BTBD19, BUB1, C16orf54, C1R, C1S, C1orf210, CA4, CA9, CADPS2, CANX, CAPN1, CAPZA1, CARS1, CASP3, CASP4, CASP5, CASP9, CBS, CCDC137, CCL13, CCL19, CCL21, CCL22, CCNA2, CCNB2, CCR4, CD14, CD19, CD44, CD5L, CD8B, CDA, CDC20, CDC7, CDCA3, CDH4, CDKL2, CDKN1A, CDKN1C, CEACAM1, CEBPB, CEL, CENPA, CENPW, CFAP95, CHAC1, CHEK2, CHFR, CHGA, CHMP3, CHMP4C, CHODL, CHST6, CIITA, CISD1, CKAP4, CLDN4, CLDN7, CLGN, CMTM3, CMTM8, CNP, CNTNAP5, COL22A1, COL4A4, COL4A5, COL4A6, COL7A1, COL9A2, CPT1B, CPT2, CRABP2, CRB3, CREB3L3, CRP, CRPPA, CRYBA4, CSAD, CSF1, CSF2, CSPG4, CSPG5, CTLA4, CTSH, CUBN, CX3CL1, CXCL11, CXCL13, CXCL2, CXCL5, CYB5A, CYBB, CYP26A1, CYP39A1, CYP3A7, DARS1, DAZL, DBF4B, DBT, DCN, DDAH1, DDX25, DDX47, DDX60, DHPS, DKK1, DLAT, DLX4, DOCK8, DONSON, DPEP1, DPP4, DPP6, DQX1, DTX1, DUSP6, E2F2, ECHDC3, EDN1, EDNRB, EEF1A2, EFHD1, EIF4A1, EIF4EBP1, ELAPOR1, ELAVL1, ELOVL3, EMX2, EN2, ENAM, ENO2, EP300, EPO, ERBB2, ERCC2, ERMP1, ERVV-2, ESRRG, ETS1, EVI2A, EXOSC5, EYA1, EZH2, F2RL1, FABP5, FADS2, FANCD2, FASLG, FAXDC2, FBP1, FBXO3, FCGRT, FCHO1, FDFT1, FGF17, FGF18, FGF2, FGF21, FGF23, FGL2, FMNL1, FMR1, FN1, FOXG1, FOXI2, FOXM1, FREM1, FSCN1, FUCA1, FUT4, FUT6, FZD1, G6PC1, GABBR1, GABRA2, GAD2, GAL, GALM, GCLC, GDF5, GDF6, GDF9, GFPT2, GJB6, GLP2R, GLRX5, GLS2, GMFB, GNAI1, GNG7, GNLY, GNRH1, GNRH2, GOT1, GPC2, GPC3, GRB2, GREM1, GSDMB, GZMA, HAMP, HAO1, HAO2, HAPLN3, HECW2, HHLA2, HIBCH, HK3, HLA-A, HLA-B, HLA-DOA, HLA-DRA, HLA-E, HLA-G, HMCN1, HMGCR, HMGCS2, HMOX1, HNRNPA2B1, HNRNPC, HOGA1, HOMER1, HOXA13, HPGD, HS6ST2, HSBP1, HSD17B3, HSPA6, HSPB1, HSPB8, ICAM1, IDO1, IDUA, IFI16, IFI30, IFI44, IFITM1, IFNE, IFNG, IFT57, IGF2BP2, IGF2BP3, IGFBP2, IGSF9, IL10, IL11, IL13RA2, IL15RA, IL17RD, IL1RAP, IL20RB, IL2RA, IL4, IL4I1, IL6, IMPA2, IMPDH1, INHBE, IRF6, IRF7, IRF9, ISG15, ISG20, ITGA8, ITGAD, ITGAX, ITGB6, ITPKA, IYD, JAK3, JPH4, KAT2A, KAT2B, KCNAB1, KCNG1, KCNH3, KCNN3, KCNN4, KDR, KIAA0930, KIF18A, KIF20A, KIF5A, KL, KLF6, KLRC2, KLRK1, KRT222, KRT80, LAIR1, LARS2, LCP2, LCTL, LENG8, LIAS, LILRA4, LILRB3, LRFN1, LTB4R, LURAP1L, MAN2A2, MAP4K1, MAPT, MARCHF4, MATN4, MC1R, MDK, MELK, METTL14, METTL3, MIOX, MIXL1, MMP17, MMP24, MMP7, MPEG1, MT1E, MT1G, MT1X, MUC20, MX2, MYCN, MZB1, NAMPT, NCOA4, NDST1, NDST3, NEK6, NFE2L3, NFKB1, NLRP6, NMI, NNMT, NOD2, NOL12, NOS1, NOVA2, NOX4, NPEPL1, NPNT, NPR2, NPR3, NR0B1, NR1H3, NR3C2, NRG1, NTF4, NTN4, NUF2, NUP93, OASL, OSGEP, OSTN, OTOF, OTX1, P4HA3, P4HB, PABPC1L, PADI1, PAEP, PAIP2B, PCSK1N, PDGFD, PDGFRA, PDHB, PDIA2, PDK4, PDPN, PELI2, PFKP, PGAM2, PHKG2, PI3, PILRB, PINK1, PLA2G6, PLAU, PLAUR, PLCL1, PLD6, PLEKHO1, PLG, PLK1, PLOD2, PLXNB3, PNKD, POFUT2, POLR2B, POU2AF1, PPARA, PPARGC1A, PPP1R18, PPP1R1A, PPY, PRDM1, PRDM16, PREX1, PRF1, PRKCG, PRKCQ, PRKN, PSAT1, PSMB10, PSMD11, PSME2, PTGDS, PTGER1, PTH, PTK2, PTN, PTTG1, PXDN, PYCARD, PYCR1, RAD1, RAP1GAP, RASD2, RBCK1, RBM47, RBMX, RETN, RFC2, RGS19, RGS5, RHOA, RIMKLA, RNASE2, RNASE3, RNF10, RNF149, RNF175, RNF19B, RNF43, RORB, RORC, ROS1, RPL13, RPL22L1, RPL28, RPL36A, RPS19, RPS2, RPS24, RPS6KA6, RRM2, RUFY4, RUMY4, RUNX1, RYR2, SAA1, SALL1, SAP30L, SAT1, SCD5, SCGN, SCNN1G, SCTR, SDHB, SEC61A2, SELENBP1, SEMA3B, SEMA3G, SERPINA5, SERPINE1, SGCB, SHC1, SHROOM3, SI, SIGLEC1, SIM2, SLAMF9, SLC12A8, SLC13A2, SLC16A12, SLC16A8, SLC17A9, SLC1A1, SLC1A5, SLC22A2, SLC27A2, SLC38A5, SLC3A1, SLC40A1, SLC44A4, SLC5A5, SLC5A8, SLC6A20, SLC7A11, SMARCA2, SNAI2, SNRPA1, SOCS3, SORBS2, SOWAHB, SP140, SPATA18, SPDEF, SPHK1, SPSB1, SQLE, SRC, SSTR1, ST3GAL5, ST8SIA4, STAT2, STAT6, STRA6, STXBP6, SVIP, TACC3, TAGAP, TBC1D1, TDRD7, TEK, TFAM, TGFA, TGFB1, TGFB2, THBS4, THOC6, TIMP1, TIMP3, TIRAP, TLR3, TMEM131L, TNFAIP2, TNFRSF13C, TNFSF11, TNFSF14, TNIP1, TOP2A, TOX3, TPX2, TRAF2, TRIB3, TRIM15, TRIP13, TRMT1, TRPC4AP, TUBB2B, TUBB6, TXNRD2, TYRP1, U2AF1L4, UACA, UBE2C, UBE2D2, UBE2QL1, UBE2T, UBE2Z, UCN, UCN2, ULBP1, ULK1, UPB1, UROC1, USP2, USP44, VASH1, VCAM1, VCAN, VIRMA, VMP1, VWA1, WDFY4, WDR72, WNT5A, WT1, XCL1, XCR1, XPOT, YBX3, YTHDC2, YTHDF2, ZBP1, ZFHX4, ZFYVE1, ZIC2, ZNF304, ZNF395, ZNF582, ZNRF3
